Paper: PMC8134043
Source: Rummagene, which extracts columns of genes from supplementary tables. Genes are given as human symbols even where the study used another organism, and not in the table's order.

Column: 41391_2020_Article_283.nxml--Unnamed_0; 41391_2020_Article_283.nxml--Unnamed_2
Caption: superior to histopathologic LN examination (HR 1.1, 95% CI (0.5–2.2), p = 0.8) (Table **2a**)  (A) Cox proportional multivariable regression analysis for the association of histopathologic lymph-node status (pN1 vs. pN0) with dichotomous molecular marker expression in lymph nodes (molN0 vs. molN1) and established risk factors with bRFS. (B) Cox proportional multivariable regression analysis for the association of histopathologic lymph-node status (pN1 vs. pN0), continuous molecular marker expression in lymph nodes and established risk factors with bRFSKLK2KLK3KLK4PSMATMPRSS2TRPM8
Genes (6): TRPM8, KLK4, TMPRSS2, FOLH1, KLK2, KLK3
